Paper: PMC6131358
Gene lists read by software from the paper's tables and supplementary files (Rummagene). Names were converted to human gene symbols, whatever the organism studied; row order is not kept.

Column: mmr-18-04-3589.nxml--Gene
Caption: aurora kinase 1 interacting protein 1 (AURKAIP1) were determined by the recursive feature elimination (**Table V**)  Screened feature genes used for construction of support vector machine classifier as determined by recursive feature eliminationCUL3MDM2AURKAHNRNPKRAD21WWOXIGBP1IPO7RAD23ATSTA3BRCA2FHL3LATS2NOC2LCD2APTPM4MCM5CTBP2SIRT6RALBP1DBN1FAF1SMC4SND1TEAD4BANPSART1INPPL1LRIG1LRRC49PCSK9PHPT1POLR2GPPA2USP47TTKARFIP1FTLAURKAIP1
Genes (39): FAF1 IPO7 LRRC49 CTBP2 MCM5 LATS2 FTL POLR2G PHPT1 WWOX INPPL1 TPM4 TTK SIRT6 ARFIP1 SND1 CUL3 SART1 USP47 CD2AP LRIG1 AURKA DBN1 TEAD4 RALBP1 PCSK9 FHL3 NOC2L SMC4 AURKAIP1 PPA2 RAD21 BANP IGBP1 HNRNPK GFUS BRCA2 RAD23A MDM2
